Paper: PMC11128579
Gene lists read by software from the paper's tables and supplementary files (Rummagene). Names were converted to human gene symbols, whatever the organism studied; row order is not kept.

Column: fmicb-15-1369662.nxml-TABLE_2-Target_name
Genes (5): CASP1, IL1B, MAPK14, MAPK8, TNF
